Gene lists read by software from the paper's tables and supplementary files (Rummagene). Names were converted to human gene symbols, whatever the organism studied; row order is not kept.

Genes (1380): SMUG1, EMILIN2, GPKOW, CRTC3, PRRX1, LYN, FKRP, TBC1D10B, DCPS, RPL36A, RPUSD4, SGSH, RAP2A, ESS2, MKNK1, ZNF219, CDC42SE2, SRXN1, TNPO3, GLCE, ZNF76, UAP1, PPP1CC, RABEPK, TAF1, LYSMD1, NKAPD1, MTERF4, NACC1, DUSP18, NOM1, ZCCHC3, NIF3L1, ZPR1, IBTK, HGF, PALMD, MVD, NRBP1, MRPL34, LRIF1, NPEPPS, RTL6, CYP2R1, DDRGK1, RNF139, LSM14A, ITPKB, NSUN5, EIF2AK1, PCMTD1, OGT, LYAR, YTHDC1, MXI1, RUBCN, SLCO4A1, RAB18, IRF2BP2, KRT18, CANT1, ZBED4, ZNF586, KCTD2, G6PC3, YEATS2, NUP54, CLN8, SYNGR2, UTP15, HDAC10, MDFI, SMOX, MIMS2, SLC27A4, SERPINE1, SMAD5, GINS1, ZMYND8, UBQLN1, ERCC1, JOSD1, GSKIP, GCLC, CABLES1, GRAMD1A, ZSWIM6, FOXK1, DNAJA1, CACNA1H, FTL, EDC3, PHACTR4, C1orf216, TRRAP, EFNA2, YJU2, CHEK1, GPR68, TMEM39B, KLF10, RELA, EIF6, ATP5MGL, LRP11, DTD2, AFF4, ZNF710, MTAP, ZNF426, FBXO44, EPS15, RAB9A, KTI12, SETD2, NAPG, STK11, AP4B1, SNRNP27, CC2D1B, KMT2A, RFWD3, SCAND1, ATOH8, SCAMP2, GOLGA1, JTB, RXRA, OXA1L, SKI, TYW2, ABCF2, TXNDC11, CSF1, ARNT, RAB15, VPS26C, SFXN4, EDF1, ZNF75A, ATP1B1, ASCC1, GTF3C5, ZNF521, EIF3J, METTL3, BTBD2, SPAG7, TPRA1, CAD, CDC45, SART1, CBX6, COQ10B, ARMC9, BAG4, RAP2B, ZNF638, BBS1, LASP1, ZSCAN9, SF3A2, ATP6V1B2, OGDH, RRP9, SEPHS1, RGS19, FOSL1, FZD2, EYA3, CEMIP2, TRIP12, MAST4, LIMK2, GRINA, MED7, ZNF865, ZNF703, CHUK, MECP2, UBL4A, LRFN4, TRMO, CDT1, CIT, HMX1, CCDC97, ZBTB7A, ABI1, RAPH1, GPSM2, NDUFS8, ZNF189, QNG1, ACOT8, EFNB2, INPP5K, LARP7, SHQ1, MAPDA, SV2A, CLUH, FAAP100, VIPAS39, SNRNP35, NFKBIE, ZNF302, FKBP1A, MAT2B, MRPL24, DGAT2, ODF2, SNX12, ANGPTL2, RNF214, RRAGA, PRPF38B, PEG10, IL6, GJA1, TTK, NIT1, TMEM109, EXOSC4, MIDN, GFPT2, LZIC, SUCO, XKR8, NNMT, CDCA7L, RRP1B, ERGIC3, UFM1, BICC1, ASTN2, CCDC71L, ANGEL2, PHF21A, AP5S1, UBE4A, MPZL1, SIRAL2, ARHGAP17, NCOA2, ZNF512, MELTF, SEH1L, KAT5, CBX8, OCRL, CAMSAP1, CPSF6, VAT1, KCTD15, TCTA, ID1, BEND7, SLC25A12, CDK6, MLXIP, COG1, CYB561, PELI2, NUF2, FAM168A, NSRP1, MIPOL1, MTERF3, ERI1, HIRA, MAN1C1, HIF1AN, QSER1, CNOT12, MEX3D, RPL28, MCPH1, HACL2, CAT, PLCE1, DCAF5, TNFAIP8, STXBP3, CYB5R3, CCDC51, FBF1, FBXL16, ZNF281, ARIH1, RP9, ADO, PARP3, OPA3, M6PR, ATP5MC2, SAP30L, TPCN2, NEIL2, TAB3, ARRDC3, TXNDC9, SPINDOC, MED20, MRPS26, RANBP10, KLHDC8B, MMADHC, RDH10, SH2B1, ABL1, CHST15, CMSS1, EHD3, NKAIN1, TRABD, PLEKHM2, ECD, FAF2, TRIM56, ILKAP, METTL25B, SMARCAL1, ATF4, ZNF496, EDNRA, PAQR7, MRGBP, TCEAL8, MPHOSPH10, PRKAG1, TRIM44, TERF2, EXOC1, GNPNAT1, OIP5, KIAA1143, PISD, YWHAH, C17orf67, IPPK, IVNS1ABP, MOB3C, ARHGAP24, ZNF239, C1GALT1, HIP1R, PTPN21, GPER1, CACUL1, EHBP1, RIOX1, CLASRP, NUDT4, THAP6, PRCC, FZD1, GSE1, NEURL2, ZNF211, TSPO, SOX9, SH3BP5, TOR1B, PPP2R5C, NADK2, SDF2L1, VPS39, ARHGEF7, PLEKHG2, FBXO21, USP47, PDXP, SRSF7, ENKD1, TRAF3IP2, VPS72, YEATS4, ANAPC2, IRF1, PRKAB2, RRP1, ASNSD1, DHX16, GAREM2, ADPRS, JRKL, C8orf82, EDN1, GBF1, INPP5E, FSTL3, LRRC40, SIN3B, CSNK2A1, INIP, NSD3, TNIP2, USP33, ZBTB45, MTIF2, CDC34, LMBR1, PNISR, ISCA2, KANSL2, NAAA, TOR3A, TRIP4, HCFC1, IRF4, CREB3L1, FSAF1, CRK, DDIT3, SMNDC1, PNMA1, DNAJC6, PTRHD1, MRPL30, CDC42EP1, PKN3, SCAF11, EPM2AIP1, SEPHS2, RASSF1, RNF175, TYSND1, RUFY1, NEK2, XBP1, TMEM120B, EBF4, MMGT1, CA2, ZNF334, BRINP3, GDF6, MAU2, C18orf21, FAM53C, PSMG2, ZNF446, NFYB, EP300, RNF216, KATNBL1, MED1, RTF1, FRAT2, NTMT1, ATXN7L3, BRAT1, SEC24C, SSBP3, TAF7, STK33, THUMPD1, RAB5IF, PCDH18, CHD1, RANBP1, INTS10, PPP2R5D, DPP3, ENTREP3, SNX9, REEP4, CMTR2, RBM10, UTP14A, USF1, PIM2, RAB3GAP1, METTL14, SESN1, TAF11, ARL14EP, MICALL1, POLR2D, RWDD3, ME2, CARM1, FAM20B, EVA1B, RIC8A, LIX1, F3, LIPT1, ANXA7, RIPOR3, AEBP2, SHROOM3, SGO2, HJURP, ZMPSTE24, VPS25, RGS16, GCC2, PSMG1, SFR1, MT-ATP6, BIRC6, HAUS2, DIRAS1, DVL1, TMUB2, MTG2, ZFYVE1, PPID, DENND4B, MED27, OSMR, ZSCAN25, HNRNPAB, KLF13, NEXN, SPEN, TIMM44, A4GALT, SERTAD2, FRMD6, ACOX3, PTGR3, MAML1, OTUD5, NCOA5, SRP68, MCAT, CAPZA1, RBM28, KLHL17, ANKH, TCIRG1, PKNOX1, UHRF1, POLM, AKIRIN1, TPGS1, CASP6, TXLNG, TWNK, SLMAP, BPGM, EXOSC2, FASTKD2, DDX55, SMYD5, NOA1, SERTAD3, DOT1L, FOXP4, ACOT7, GORAB, GTF3C3, TMUB1, PTS, AXIN1, FHL3, ZNF3, BCCIP, ZNF814, VPS11, UAP1L1, SF3B4, ZKSCAN5, TCEAL7, GLE1, PLCD1, ZNF511, MAP1B, FZR1, CDK12, COMTD1, NAP1L3, DIXDC1, CHD6, SECISBP2L, PIP4K2A, TMEM230, CNOT11, CHST11, ARHGAP19, STX16, CNOT9, AMH, SLC25A29, MEIS2, NHSL3, LAGE3, SRSF8, SDHA, SLC39A6, TRNT1, C6orf120, RPRD2, VMA12, TXLNA, KIF20A, MSMO1, GGA2, GOSR2, GATD1, MTFP1, PKNOX2, COX7A2L, MRPS16, WSCD2, ZNF7, RPP25L, CCNG1, BAZ2A, RNASEH2C, PSMD3, MKS1, MDH2, RBM3, THAP1, USP42, DAB2, IRS2, STK35, KCTD21, DVL2, FIGNL1, RGS14, MRPL27, MIS12, SLC2A1, FAM174C, ENDOG, GOLGA8B, GATAD2A, TMEM214, LGR4, MTA2, KIF1B, EID2, CHKB, CSNK2A3, NKIRAS1, ATL2, GMNN, UBE2B, PATL1, BLM, TDP1, ZFP36, RTL8B, SESTD1, DTX3L, WDR75, ETS2, DNAJC9, PMPCB, CSNK1D, ERCC5, EFR3A, REEP2, MED23, ELP5, COPS7B, BAG3, INTS8, CCDC92, RETREG3, ARFIP1, MTNAP1, SKA1, CPSF1, THRA, POGZ, ZNF280D, CENPL, DNM2, BFAR, ZNF696, DAPK1, AAK1, ULK1, MRPS17, PER3, NOMO2, ATG3, GAS2L3, FOXJ1, WDR76, VAC14, MAFA, UBE4B, C2orf72, SRF, TRIM47, SYAP1, SF3B6, DHDDS, CIAO1, AGPAT2, ZFAND2B, UBAC1, FASTK, CCDC57, POLR1H, PSAT1, TRIM4, PDCL, FAM13B, ARHGAP11A, SLC35F6, MRPS30, ABRAXAS1, SLC38A9, DDX3X, MSL2, CBX1, CCNG2, POLRMT, PRPSAP1, ZNF318, CEP250, BAK1, AFMID, TMEM87A, DCP1A, DERA, GOPC, STX6, IQCJ-SCHIP1, BTBD10, CENPU, TGS1, THOC3, TAF4, DEPDC1, MT-CO3, RAB10, CASP3, RPL9, DLGAP4, ENTR1, KIF23, UIMC1, PTPN18, SOD2, THYN1, TOP1, TFE3, POC5, USP9X, MTMR11, RPP40, RBM22, NFATC2IP, ENSA, RAF1, WDR33, SNAP47, ABTB1, TRAPPC8, COG8, NME6, USP20, CCDC77, CEBPZ, MID1IP1, HNRNPLL, TMEM164, MUL1, ING5, LRRC8A, RNF34, JUND, NOPCHAP1, SNAP29, GOT1, POMGNT2, TIMELESS, EIF2B3, UBR3, C5orf34, UBXN8, THAP4, MBNL2, RFXANK, EIF1, TMEM184B, TMEM234, IFIT5, BBS10, PKDCC, ZNF26, EIF4EBP1, MAPRE3, MCM10, LIN7C, DTX1, TIMM21, DESI2, TAB2, SRD5A1, NBPF1, TUBB2A, AKIRIN2, EZH2, CEP295, TRIT1, SETMAR, CSTF3, CKS2, TRMT10C, NISCH, OXLD1, HSPB7, FURIN, SIRT3, MRPL18, TRIAP1, SAV1, MKKS, UQCRQ, SIPA1, PRR5, TOR1AIP2, MCFD2, OSGIN2, TRAPPC13, SDC3, ANTXR1, HSPA13, BLZF1, SUPT16H, CDK5RAP1, MBD4, ZNF687, SRM, CRTC1, SHROOM1, RAB11FIP3, UBASH3B, TPR, PTBP1, GTF2E1, ARHGAP10, ZNF473, PRRC1, MAPK1IP1L, CDC25A, RGP1, PDCL3, GLS, ZNF24, MYLIP, RERE, PRKD3, NFXL1, KMT2D, NELFB, MORC2, RPA2, GLO1, CDK10, NR3C1, KLHL23, LIN7A, SFSWAP, ZCCHC8, PAF1, OTX1, MPV17L2, RPL7L1, NLN, HMGXB4, RIOX2, IFIH1, TMEM177, MAP2K5, MAST2, COPS7A, JUP, LRRC47, EPDR1, CAMTA2, SPATA33, TCAIM, TMEM81, TEAD3, EPS15L1, KANSL1L, UBR4, MRPS34, ZNF707, SIX5, TACC1, PRPF31, ACTR6, MTRFR, AMZ2, SH3KBP1, ZNF428, MRPL38, DPH2, ZC3HAV1, R3HDM4, ZBTB14, SP2, CALCOCO1, RXRB, ARCN1, LAMC3, C22orf39, CLEC16A, TENT5A, SPHK2, NFKBIB, SURF2, COA7, IL11, DELE1, RGS10, PAK4, PHF23, SLC35B4, TSPYL4, TP53BP2, PDZD8, USP24, CLSPN, ZC3HC1, MINPP1, CREBL2, PIGM, SLAIN2, F2R, SNRPD2, POP7, MED12, GTF2H1, NR2F2, GIT2, BAMBI, ORAI1, MRPS9, SIRAL1, PMVK, GTF2E2, CHMP4B, SNUPN, EIF2S2, TMEM183A, ILF2, MRTFB, GSPT2, SDHD, UBA5, CCDC34, ZBED5, RNF138, GPR176, ACAA2, METTL22, ACP1, SLC25A22, ACIN1, EXOSC6, SNRNP40, NUTF2, KCNK2, KLHL20, GCN1, DNTTIP1, BACH1, RHOBTB3, ALAD, TMPO, MRPS10, MT1E, MUS81, RAB8A, BET1, SLC16A1, SHCBP1, FAM32A, CHAF1A, TAB1, RPP14, PANX2, MARCKSL1, NUDT4B, MLLT10, URI1, S1PR3, ENGASE, KLHDC3, RBM19, ZSCAN21, SLF2, DUS3L, SEC16A, OSBPL2, LMAN2L, CBX4, SCARB1, TAF8, CCDC59, TTC31, KLF9, SOCS3, HRH1, KIFC1, CEP55, RAB29, SAFB, MLH3, CDC123, PDF, RFC5, MEF2D, GNA11, FBXO28, TEDC2, RMND5A, EPC1, SLC25A13, CFAP410, MAP3K6, UNC50, INO80C, PIH1D1, SGSM2, MTMR12, SLK, WDR24, RPS5, ZNF776, MSL3B, LRCH3, DNAJB12, MTRR, DUSP2, ARHGAP31, GFM2, LUC7L, PSRC1, RMDN3, DDX23, SLC30A5, C14orf119, MFSD2A, SLC25A44, SOX12, ARMC6, EEFSEC, SMG5, RAB24, MAP3K10, MTDH, DAPK3, ZMIZ2, SQLE, TTC33, SEC14L1, STAMBPL1, SLC38A7, INO80E, MLLT6, SPIN1, SURF6, TIMM29, ZDHHC8, UBB, FBXO45, LURAP1L, NHERF2, SLC5A6, HNRNPH2, TMEM119, SMARCB1, MTERF1, HTRA2, TBC1D13, ASH1L, TMPRSS15, VAPB, RWDD2B, ZNHIT3, PI4KB, ACTL6A, PRMT5, LEMD3, PMS2, CPSF2, FOXRED2, INTS1, RRP7A, NOC4L, UQCC5, WDR18, CDK5, SDF4, RSRC1, SP100, RGS2, WDR44, SMAP2, PARP2, ISG20L2, MRPL39, LDB1, TSC22D3, WTAP, RMI2, SDAD1, SH3BP1, ID3, MCTS1, ZBTB2, UCKL1, KRR1, ALG2, BCAR3, AMBRA1, MRPL49, HDAC5, AAR2, UBE2R2, WDR5, FBXO46, ACBD3, PLAUR, CCDC106, CCDC66, SOX2, JMJD6, SLC66A1, SCNM1, HABP4, SEMA6C, CWC27, ARHGEF11, ASB8, CASC3, ZNF628, ZSCAN29, ADK, NDUFS7, SPATS2, CHRAC1, RAC1, TOMM22, VTI1A, PYM1, CCDC12, CCSAP, POLDIP3, CENPA, TOPBP1, SLX9, BCORL1, EXOSC1, USP7, RPP38, MRPL32, ADCK2, MTR, NOTCH3, DUSP1, ARMC1, XPO7, PRKCI, ARMCX6, KDM4B, SHISA2, CKS1B, CCDC137, GOLPH3, GLTP, RBFOX2, CNPPD1, SUPT4H1, RRN3, BRPF3, CSTF1, GATAD2B, RALGAPB, CTDSPL2, LSM10, KLF4, CTDSP1, MT-ATP8, SLC29A1, CRTC2, ARHGAP23, KAT7, E2F3, RBM27, MFN1, FBH1, ISCA1, RAD54L, ZNF668, DOHH, ZNF436, TMED9, THNSL1, SATB1, SRPK2, MINDY1, TFAM, ZMYM4, TRAPPC4, RABIF, TMEM218, ZNF462, PCNT, FHOD1, BET1L, SSBP2, CEP85, PIGO, LMBR1L, TMEM138, MLKL, ZNF621, ARFIP2, WIPI2, POR, SEC23IP, SSNA1, TGIF2, DLGAP5, ABCD4, SNRPD1, BOLA1, PRPF4, DDX56, NOB1, ARL4C, GLUL, USP40, GAB1, ZDHHC5, SLC38A10, MUTYH, FEM1B, FBXO7, FAM91A1, ZNF23, NCAN, LTV1, ETV1, MIOS, ZC3H15, PLEKHA2, FAM20C, PAQR4, KLHL7, DTX3, NET1, SMIM12, DNAAF5, OGG1, KXD1, SMARCAD1, METTL23, ARL13B, PPRC1, YPEL3, CYYR1, CDC73, PXDC1, TRAFD1, SHISAL1, ZNF229, ARMH4, ACAP3, ANKRA2, PCGF2, RIOK2, THBS3, NR4A1, MTX2, MORC3, LACTB, WDR82, MRPS12, VASH2, CHST12, POLL, BTBD7, RPL21, SLC10A3, PLK4, FKBP7, SUFU, TSR3, HIPK1, MMP17, KNOP1, AHNAK, ACOX1, SMARCA5, CDC37L1, UBE2E1, PRKD2, TIGAR, UBIAD1, UTP14C, MTSS2, RO60, TARBP2, ACBD6, DNAL4, TSEN54, PPP1R8, SHOC2, PCNX1, ZFYVE26, GRIPAP1, CSNK1A1, LYPLA2, GTF2H2C, RSL1D1, GADD45B, UCK2, GNA13, ABRACL, MFAP1, ERVK3-1, DAB2IP, NOL9, YJU2B, TARDBP, POFUT1, PTPN23, TRIM69, TBC1D20, ZNF503, PTPN9, COG3, SLC41A2, GGA1, PUS3, DDX31, HMGN4, RAB35, KCTD6, ZC3H3, COQ10A, ID4, CPLANE1, USP32, ZNF260, MMACHC, EEIG1, LRRC57, WASHC1, SLC35A2, SLC4A1AP, COQ7, PLEKHG4B, RUFY3, NT5C3B, SUSD5, C8orf33, RELB, BOC, NFX1, PGAM5, CDKAL1, CSNK1G2, PIGW, TDG, PRPF18, KCNG1, SESN2, C7orf25, MXD4, ZZZ3, TLK2, NOL10
Column: 41467_2024_48214_MOESM6_ESM.xlsx-Annotation-Unnamed_10

Genes (45): CREB1, FOXO3, ZNF382, SMAD4, HIF1A, MTA1, FHL2, TCF7L2, NFKB1, ATF4, MYC, MEF2A, LEF1, TSC22D3, PTTG1, RBMX, ELK1, ID3, AR, HDAC1, HDAC5, SREBF1, SP1, ESRRA, ATF6, TP53, WT1, XPC, CEBPZ, SIRT1, VHL, ZNF24, DDIT3, SP3, GLI1, ESR1, E2F4, ATM, NRF1, YY1, RELA, TRIM28, E2F1, HSF1, SREBF2
Column: 41467_2024_48214_MOESM10_ESM.xlsx-Fig_1d-Unnamed_0

Paper: PMC11139976 (part 2 of 2)
